Paper: PMC12238043
Source: Rummagene, which extracts columns of genes from supplementary tables. Genes are given as human symbols even where the study used another organism, and not in the table's order.

Column: Table4.csv--Supplementary_Table_S4_List_of_517_differentially_expressed_genes_between_the_control_group_and_the_AML_group
Genes (487): KMT2A, MT-ND4, EIF3F, JUNB, KLRK1, STK17A, MACROH2A1, KMT2E, SMCHD1, NOP56, COMMD6, RDX, LDHA, CAT, UQCRH, NDUFA13, UQCRB, MCM4, GZMA, ST3GAL4, XBP1, PTGES3, RPS5, PAN3, CBL, PLIN2, NCK2, YBX1, RPL36AL, MEF2C, IFITM1, BCAP31, DNAJA1, HDGF, NONO, POGLUT3, TUBB, SNRPD3, GRB2, MGST3, PSMD8, IRAK3, ARL4C, COX6A1, ALDOA, RESF1, ANKRD28, PSME1, COX8A, CAPRIN1, APLP2, YWHAB, RBM38, FKBP1A, STMN1, H2BC12, LEPROTL1, RTN4, STK17B, SNRPB, PCBP1, LUC7L3, GAPDH, CAST, PTPN6, ANKRD12, SOX4, NDUFA11, CRYBG1, PTPRCAP, PIK3IP1, CASP4, STT3A, TSC22D1, PDIA3, SLC35F2, RGCC, ADD3, RAN, CD3E, MSN, H3-3A, OSTC, FOXP1, SPOCK2, S100A6, IKZF1, OAZ1, CCT2, TXNIP, EGFL7, FYB1, HLA-DPA1, ATP5F1A, NME2, ETS1, C1QBP, CKLF, NAA38, CCL5, HLA-DRA, RPSA2, LEF1, SYNE2, POLR2L, SERBP1, PPIA, CYTH1, TMEM59, SELENOF, YWHAZ, TPM4, RNASEK, PIP4K2A, CYFIP2, TXN, PSMB6, RANBP1, TAGLN2, THYN1, PHB1, NEGR1, LITAF, BKGD, ITM2C, PSMB3, ADISSP, UBB, SAMSN1, HOPX, MPG, TRIR, RAC1, CPNE1, MT-ND5, PTTG1IP, ZFP36, RPS26, TMBIM6, LSM12, PCNA, HNRNPU, MT-ND1, ERH, PAICS, SAP18, CUL5, SRPRA, HMGA1, ANP32A, CFL1, POLR1F, MYCBP2, DDX3Y, SLC25A6, DUSP2, IFITM3, NFRKB, ZBTB44, NREP, MCUB, AREG, GADD45GIP1, CAPZA1, MSRB3, S100A8, PAFAH1B2, RNF214, CORO1A, MT-ATP6, CDK4, ELOB, RPL8, TALDO1, ABLIM1, POMP, SELENOH, RGS18, EIF4A1, CD2, H2AC6, SARAF, STOM, ARCN1, HLA-DPB1, SNRPG, ACAT1, ELF1, CDV3, PPM1G, TSPYL2, XRCC6, IL32, CD164, HNRNPC, DCUN1D5, ARPC5, TMEM123, SLC25A3, ZFP36L2, RUNX3, GCC2, HSPD1, FDX1, TCF7, MICU2, HFE, MIF, CCND2, PARP1, DDX10, H1-2, SMIM24, HSP90AB1, TPM3, CD74, ARF1, COX6B1, DUT, HSPA8, SELENOK, PRKDC, CLEC2D, ZNF331, CYBA, LSM7, BCL11A, ARRDC3, CALR, MATR3, PCLAF, SMC4, ITK, VCL, SLA, KHDRBS1, PDIA6, SH3BGRL3, CALHM6, TOMM7, ATP5MG, MRPL33, MRE11, SRGN, ACTR2, FOS, PEBP1, LATS2, NMI, HEPACAM, CDC42SE2, RPS7, DNAJC3, COX5A, SPN, TUBA1A, USP1, EMP1, SRSF5, PMAIP1, ATP5MC2, H1-0, ARPC3, H1-10, CDKN1B, YWHAE, CWC15, UTRN, CCT8, KCNA3, TRMT112, MYB, TKT, RPL37, RPLP0, HLA-DMA, PDE4D, BCL11B, USP10, SNRPC, ITM2A, NME1, APRT, COX7B, PFN1, SF3B1, H2AZ1, RNF125, SUMO2, LGALS1, SDHD, MYL12B, ADK, CTSD, CEP57, TPI1, TNFAIP8, NRGN, DPYSL2, H4C3, CCR7, LYPLA1, MBNL1, ATRX, PPP1R2, CFAP68, ALOX5AP, RPS4Y1, CTSC, ENO1, CDC42SE1, FABP5, POLR1D, CD52, TC2N, CHCHD2, CCT6A, TNFSF13B, PARP8, OXNAD1, ATP5F1B, ATP5MC3, ETS2, PRDX1, KDM5A, PTPRC, TUBA1B, RUNX1, RORA, PTGER4, IPCEF1, RPL18, HLA-DRB1, NSA2, CD69, PA2G4, EMB, BZW2, APEX1, TAF1D, GOLIM4, AKAP13, DYNLL1, RNF213, SCAND1, RNASET2, MRPL51, COXFA4, COMT, PSMA7, BTG1, CBX5, NOLC1, IER2, EIF5A, HLA-F, TNRC6B, HAUS3, SLC25A5, SELL, RALY, KLF9, PLEK, DAD1, SERF2, RPL29, ARMH1, ATP5PB, GSTP1, CNOT6L, ERBIN, UBE4A, HNRNPF, GPX1, STK4, LYZ, S100A9, S100A4, SBDS, CHEK1, ATP5MGL, HMGN2, NPDC1, YPEL5, CAP1, CD48, RASA2, RGS2, MDH1, FLT3, H1-5, SAMHD1, CXCR4, H2AX, TCF4, ZC3H6, EAF2, CLIC1, AASDHPPT, MCM3, CLTA, DNAJB1, PSMA6, REXO2, LTB, RGS1, PPP1R15A, GADD45A, XRN2, AFF1, RAB10, CALM1, HSBP1, RHOA, PSMB8, OAF, CLK1, PKM, GATD3, UBL5, IPO5, AIF1, RBL2, MRPL57, EI24, DSE, CD3G, ANGPT1, GMFG, KIT, GABARAP, NASP, SPTLC2, ATP5F1E, RAC2, HOXA9, NAA20, TIMM13, IFITM2, VAMP8, APOOL, CD34, ABCE1, ATP5PF, TIMM8B, SMAP2, HDAC2, NUCKS1, ARPC5L, CD8A, PHB2, FAM107B, NOP10, PIK3R1, CDK6, IL6ST, UBE2J1, MLEC, PDE3B, EIF2S2, MT-ND4L, PSMA2, TM9SF2, TNFAIP3, SSRP1, PRDX6, GTF3A, NFKBIA, SNRPD2, RBX1, SLFN5, CHD4, TMEM218, ACTG1, FLI1, MT-ATP8, TSPO, SERPINB1, MLLT6, MT-ND6, IL7R, SMDT1, SRSF3, RILPL2, TUFM, PDE4B, SRP9

Column: Table1.csv--Unnamed_1
Genes (865): SFRP1, FDPS, SIRT1, WNT2, HBP1, ME2, CRISPLD2, CPT1C, ZMYND11, TXN, FBXO22, LAYN, USP1, GTSE1, PLA2G2A, WIF1, ZFP36, MCL1, ARID1B, CTNNB1, RPTOR, TRPM7, CHEK1, MCM7, BRD7, UTP6, MEOX1, SNAI1, PEA15, NEK9, G6PD, CSNK1A1, GNMT, YWHAZ, GRK4, UBE2N, AURKB, HNRNPA3, ACLY, CIT, RRAD, BIN1, DICER1, MAPKAPK5, CYB5R3, SUMO2, CCNB1, SIN3B, ABCB1, DHX9, RUNX1, ILK, STAT5A, DUSP6, FOXO4, FGFR1, HSPB1, AKR1B1, ULK3, PTPN6, SUV39H1, HDAC2, MEN1, TOPBP1, VENTX, FASTK, TP53, ARID4B, HDAC7, GRIK2, HK3, PEBP1, NOX4, TPX2, CEACAM1, BCL11B, HNRNPD, TYK2, EPOR, STN1, DTL, ZFX, ATG16L1, MNX1, OPA1, HIF1A, TLR3, CDKN1C, UBE3A, DEPTOR, PML, ZEB1, SOX1, WRN, YWHAB, PRPF19, TLR8, HS2ST1, ZCCHC10, MOB3A, UBE2I, GNG11, TP63, PPARGC1A, ATF6, NIPA2, MATK, XPC, XPO1, CD28, CCN6, KAT5, BMPR2, CDK2AP1, RNASEL, BCLAF1, E2F7, TWIST2, CDC25A, POT1, ITGB4, LIN52, HSPA5, IFNG, FBXW11, ARID1A, FXR1, PPM1D, EGLN1, PSMB5, DUSP1, RPS14, AKT3, HIRA, GEMIN2, SALL1, KDM6B, MCAM, MMP9, KDR, ELOA, UBE2V1, RRM1, ATG4D, IRF1, POU3F1, BCL2, MAD2L1, ADCK5, HSF1, SMG1, DIRAS3, CARF, PSMB1, SOX4, PRKDC, GAPDH, IL24, E2F1, HMGA2, SELENBP1, PROX1, TRA2B, OTX2, TSC22D1, NHEJ1, STAT1, SOCS1, ORC1, HMGB3, MDK, PDCD10, IGFBP7, PMVK, EID3, MST1, BIRC5, ORAI1, FOXO3, BLK, PDZD2, RRAS2, MEIS2, SELENOH, CEBPG, CAV1, NF2, TYMS, MTHFD2, MDP1, SRF, MAGEA2, ACER2, HYOU1, CPEB1, MUC4, SPIN1, MORC3, DOT1L, ATM, KDM5B, PTGS2, ATF7IP, WIPI1, NADK, EIF4E, CEBPB, NTN4, GPC3, PARP1, SLC31A2, RAP1GAP, SUPT5H, TP53I3, SMC1A, RANBP9, NFE2L2, IGFBP5, DUSP21, TNFSF15, ITSN2, LMNA, PRKD1, MKRN1, ACKR1, GGCT, SIRT6, MRTFB, RACGAP1, NPM1, CXCL1, RASSF5, EHMT2, CDK2, BTG3, FIS1, SPHK1, STAT6, STK32C, HEPACAM, CDK5, BCL2L1, CYP26A1, NDRG1, ITPR1, LOXL2, DAO, MAEL, STK4, HSPA2, TP53INP1, FXN, MDH1, MYBL2, ATG7, CDC45, CBX7, ENO1, BUB1B, PHGDH, MAD1L1, CARM1, TBX2, FLT1, TGFBI, SMAD1, MTDH, PIK3CA, TLR4, NUTF2, DEK, MAP2K1, SIX6, LIN9, ATG10, CDKN1A, MCU, DGCR8, DHRS2, CYBB, LOX, FERMT1, PINX1, EIF2AK3, CTH, NLK, CENPA, PPARG, BNIP3L, MTOR, MAF, KIF2C, LIMA1, MAPK14, RNASEH2B, CASP2, CDK6, SERPINE1, HNRNPC, EEF1E1, CSNK2A1, ANXA5, PON1, RAN, ENG, ABI3BP, TERT, MIF, LGALS3, SLC52A1, ARG2, CALR, HELLS, CCN2, IKBKG, PDCD4, DLC1, BRAF, MAP2K7, NUAK1, NOTCH1, TPP1, PLA2R1, ATXN10, STUB1, MCRS1, MVK, PARK7, SOD1, SMC2, NEDD4, RAPGEF4, AXL, CAPNS1, SP1, TFG, KEAP1, PCGF2, LCN2, IMMT, PNPT1, SMAD6, TFDP1, NRAS, ALOX15B, NRF1, HSP90AB1, RAD23B, OGG1, TGFB1I1, CKB, BECN1, UBE2V2, MAP2K6, SETD1A, INCENP, AGR2, SIRT3, CDKN2AIP, BTG2, PDIK1L, CNOT6L, PTPN1, HDAC3, KDM4C, RBM39, POU5F1, PINK1, TAGLN, ATR, IFI16, HAUS4, ROMO1, SIRT7, DDAH2, GMNN, MMP7, SMAD3, MYBBP1A, GSK3B, MAPK1, SYK, HSPA1A, FBXO5, HSP90AA1, TLR10, DYRK1A, RBM38, SIRT2, SMARCA4, NQO1, HNRNPA1, RNASEH2A, ATP6V0C, NR2E1, CAVIN1, EZH2, PYGL, ATF3, TP53BP2, SOX5, YBX1, HTRA1, TBX3, BCL2L2, ZMPSTE24, SRSF2, PPP2R1A, DNMT3A, CUX1, AKT1, NOTCH3, ARPC1B, HOPX, HRAS, ELAVL1, DKC1, MVP, LPAR1, BAG3, PPM1B, P3H1, ITPK1, EPAS1, SENP1, DMTF1, AGT, PAX8, DHCR24, MAP2K3, ABCC6, KDM1A, FBXO4, PHB2, BHLHE40, E2F3, SPARC, AHR, RACK1, ERVW-1, HOXA9, UBTD1, ALDH2, VDR, IL1R1, SPAG9, INPP4B, ME1, PDPK1, JUN, MCM3AP, STK40, FOXP1, RCC1, BMP4, PI4KB, PLK1, ERRFI1, NLRX1, IRF5, GKN1, PSMA5, CDH1, CCL2, MYC, AAK1, AKAP4, PLD2, NEK4, KIFC1, MAVS, STAT3, KCNA1, ETS2, MXD4, CLSPN, IRAK4, CDC6, ERBB2, TTK, MSN, BUB1, USP28, NCAPG2, PES1, AKT1S1, IL6, DNMT3B, RASSF1, RPS6KB1, SOD2, ATG12, LBR, PGR, KNDC1, KDM2B, ZNF217, HDAC1, CTNNAL1, WNT16, RAD51C, NAMPT, SDC1, TRDMT1, GRPR, SOX2, CHAF1B, YY1, YPEL3, SMARCA2, NCAPH2, NINJ1, CBX5, EGFR, CDC7, RBX1, NBN, ANAPC1, LAMP2, HJURP, RBPJ, SMAD5, ID1, RPL11, SFN, MAPK12, PRKD2, AGO2, MAP3K7, RRM2, THRB, MAST1, MAPK9, EHF, DUSP16, TMEM9B, RECK, KDM4A, NSUN2, ZNF207, HIVEP1, NDST2, BAP1, ASF1A, CDK18, TPR, MORF4L1, ZNF148, RBP2, HAS1, TOM1, IL1RN, ITPR2, ETV6, PTEN, CLU, ATRAID, BLVRA, SKP2, BMI1, MME, CTSD, PTTG1, PRMT6, MDC1, SENP7, SPOP, TBPL1, TEAD4, MINK1, TOP1, LPAR3, JPT1, CKAP2, PIR, PAK4, WEE1, GDF15, RHOA, ZMAT3, YAP1, AKTIP, RBL2, SPI1, CXCR2, NACC1, DPY30, UHRF1, FBXO31, VCAN, TGFB2, RTN4, TRPM8, PRKCH, MECP2, STAT5B, XIAP, COX5B, FOXO1, DNMT1, PDGFB, CBX8, APEX1, S100A6, PAPSS2, WWP1, GRK6, ANLN, LRRK2, CDK1, MYCN, DIDO1, PRKCD, LIMK1, LEO1, SMAD2, SRC, BMS1, CDCA2, MT1G, SLC13A3, DUSP3, VEGFA, PHB1, CD40LG, AR, PDCD11, NANOG, SAMHD1, CDK4, BRIP1, RASSF4, ATRX, CDKN1B, SUZ12, ECT2, ESR1, SGK1, NFKB2, NOX1, PATZ1, KIF20A, UBE2C, JUNB, FERMT2, PEX19, ASAH1, CNOT6, TIMELESS, FOXQ1, RECQL4, IRF3, CD34, PIM1, CDCA4, BTG1, WNT5A, CCND3, MYD88, MYLK, HMGCR, HIPK2, RELA, CCND1, MUS81, RRP8, BRCA1, MARCKS, ESPL1, PRKAA2, TOP3A, PPIB, FSCN1, ALDOA, ITPKB, NOLC1, PURB, MAP2K2, NUAK2, SAT2, ITPR3, TRIM28, ESRRB, XAF1, PPP1R13B, LY6D, FASN, MDM2, WSB1, OGT, SUMO3, TIGAR, TRRAP, RB1, EPHA5, FOXP3, ALKBH3, LMNB1, MAGOHB, SLC25A5, TBK1, PRODH, HMGA1, NEK1, RELB, CD82, TLR2, TEAD1, RARB, CHEK2, MET, SIK1, BCL3, STAG2, ILF3, IGFBP3, P2RY14, GADD45G, CTSB, MARCHF5, HDAC4, DDIT4, GRSF1, KSR2, WNT7B, BAZ1A, SRSF1, FGF21, GMPS, KLF4, TGFBR2, PTK2, EP300, NEK6, DDB1, FOS, SRSF3, KCNJ12, KRT19, SMARCB1, CLPP, SYT1, TP53BP1, RAF1, RAD21, NUDT5, BCL6, ERCC1, PRKN, PELP1, ARF1, TWIST1, ETS1, MRTFA, CIP2A, CHUK, GSK3A, MITF, IRF7, RUVBL2, KIF11, ZDHHC3, PITX1, SERPINB2, HNRNPAB, SMARCD1, CCNA2, CDK5R1, PPP2R5A, LIN54, GATA4, NF1, MAP3K6, SMURF2, GLI1, KL, PBRM1, FOXM1, LATS2, PSMD14, STIM1, MEF2A, ING2, ATG5, NRSN2, PRMT1, ASXL2, NBR1, LATS1, PAK2, CREG1, MED12, EIF4G2, CHD5, EWSR1, PSMA2, MOS, MAP3K5, ENDOG, FOXD1, ARID3A, ABI3, TNFSF13, SSX2, RBBP4, TERF2, PIK3C2A, PIN1, HSPA9, YEATS4, CUL4B, SORBS2, FNTB, OXTR, CLCA2, EGR2, NEK2, MAP4K1, ARRB1, RRM2B, RBL1, EIF4EBP1, HMGB2, CDKN2A, ING1, SYT7, WT1, METTL14, SLC5A2, EPHA3, TACC3, DDB2, TXNIP, BRD4, RBP1, CDKN2B, FGFR2, NR1H2, FANCD2, FOXA1, DPP4, HMGB1, MAP3K14, NFKBIA, GJA1, ENTPD7, PIK3R5, FGFR3, JAK2, TGFBR1, ATP6V0A2, ING5, IL1A, CBS, EIF2AK2, SIX1, SIAH1, ASPH, ITGB3, AURKA, SREBF1, SLC16A7, GRN, IGFBP1, RPS9

Column: Table5.csv--Unnamed_1
Genes (31): ETS1, NOLC1, PRKDC, CD34, PARP1, BTG1, RBM38, BCL11B, PEBP1, STK4, TXNIP, CDK4, SLC25A5, NFKBIA, HDAC2, SOX4, APEX1, HSP90AB1, CALR, SAMHD1, YBX1, JUNB, ZFP36, CDK6, CTSD, TXN, RAN, HOXA9, FOS, CBX5, SUMO2
